Gene lists read by software from the paper's tables and supplementary files (Rummagene). Names were converted to human gene symbols, whatever the organism studied; row order is not kept.

Genes (5): FHL2, ZYG11A, ELOVL2, TRIM59, SCGN
Column: 42003_2024_6591_MOESM2_ESM.pdf-1-Unnamed_2

Genes (8): CD302, PRTN3, RAB7A, NQO2, ULK1, TBC1D16, CALD1, TJP2
Column: 42003_2024_6591_MOESM2_ESM.pdf-2-Unnamed_2

Genes (16): HLA-DQB1, BCL6B, SHOX2, TNFSF11, HLA-DRB1, ASIC2, HLA-DRB5, RASA3, ZNF804A, FAM78B, CNTNAP2, MAGI2, ZFYVE28, PLEKHH1, ADAMTS9, CTDSPL
Column: 42003_2024_6591_MOESM2_ESM.pdf-3-Unnamed_2

Paper: PMC11282059
